Paper: PMC11874231
Gene lists read by software from the paper's tables and supplementary files (Rummagene). Names were converted to human gene symbols, whatever the organism studied; row order is not kept.

Column: mmc1.docx-3-Gene_name; mmc1.docx-4-Gene_name
Genes (16): FBN1, VEGFA, FAP, IGF1, COL3A1, ACTA2, FGF1, GAPDH, SOX9, COL2A1, VWF, COL9A1, TGFB1, ELN, ACAN, COL1A1
